Paper: PMC11445261
Source: Rummagene, which extracts columns of genes from supplementary tables. Genes are given as human symbols even where the study used another organism, and not in the table's order.

Column: 41420_2024_Article_2189.nxml-Table_1-Gene
Genes (10): ACSL4, FTH1, SLC7A11, SLC40A1, FTL, PTGS2, GAPDH, GPX4, LPCAT3, ALOX15
